Paper: PMC7520514
Source: Rummagene, which extracts columns of genes from supplementary tables. Genes are given as human symbols even where the study used another organism, and not in the table's order.

Column: main.nxml--Gene
Caption: families, RDH12 (1.1% of families). These accounted for 71.8% of all molecularly characterized families. **Table 1**  The 20 Most Frequently Implicated Genes in the Full Cohort (by Number of Families)ABCA4USH2ARPGRPRPH2BEST1RS1RP1RHOCHMCRB1PRPF31MYO7AOPA1CNGB3RPE65EYSGUCY2DPROM1CNGA3RDH12
Genes (20): ABCA4 BEST1 CHM CNGA3 CNGB3 CRB1 EYS GUCY2D MYO7A OPA1 PROM1 PRPF31 PRPH2 RDH12 RHO RP1 RPE65 RPGR RS1 USH2A
